Paper: PMC5127530
Source: Rummagene, which extracts columns of genes from supplementary tables. Genes are given as human symbols even where the study used another organism, and not in the table's order.

Column: kjp-54-5-679.nxml--Gene_name
Caption: instructions (SuperScript II First-strand, Invitrogen, Carlsbad, California, USA; ExTaq, TaKaRa Bio, Inc., Shiga, Japan). **Table 1**  Primer sequences for amplification of TLR isoforms by RT-PCRTLR1ReverseTLR2TLR3TLR4TLR5TLR6TLR7TLR8TLR9TLR10
Genes (10): TLR1, TLR10, TLR2, TLR3, TLR4, TLR5, TLR6, TLR7, TLR8, TLR9
